Gene lists read by software from the paper's tables and supplementary files (Rummagene). Names were converted to human gene symbols, whatever the organism studied; row order is not kept.

Genes (23): ADM APOBEC3G BST2 C3AR1 CASP1 COL14A1 CPM DRAM1 GBP1 HLA-F HSPA5 ICAM1 IDO1 IFI27 IFIH1 MMP3 PLSCR1 RIGI RPL7 RSAD2 TNFSF10 TRIM22 TRIM5
Column: cddis2014502a.nxml--Gene_symbol
Caption: relatively high expression levels so as to make it easier to validate using qRT-PCR (**Table 2**)  List of selected genes altered in the gene arrayADMAPOBEC3GBST2C3AR1CASP1CCL2aCOL14A1COL3A1aCPMDDX58DRAM1GBP1GBP2aHLA-FHSPA5ICAM1IDO1IFI27IFIH1IFIT2aIFITM1aMMP3PLSCR1RSAD2STAT1aTNFSF10TRIM22TRIM5TSC2aHES6aRPL7

Paper: PMC4649829
